Paper: PMC11452211 (part 3 of 9)
Source: Rummagene, which extracts columns of genes from supplementary tables. Genes are given as human symbols even where the study used another organism, and not in the table's order.

Column: 41467_2024_52826_MOESM4_ESM.xlsx-S3-Unnamed_21
Genes (1114): GPR132 ADAMTSL4 IFITM3 MTSS1 RBP5 C12orf75 DHRS9 PIM2 SLC11A1 KLF4 CCNA2 ITM2C HSPE1 MATK COLEC12 SLA2 EMILIN2 SAMD4A CYFIP1 HMGB2 LBH MMP14 TSPAN3 APOE PGAM1 IL1R2 CETP CENPE E2F1 CCL5 GIMAP4 ATOX1 AKT1S1 KCNE4 IL7R RENBP PARVG NPC2 APP IRF8 PFKFB3 ADGRL4 FLT1 NDFIP2 CLDN7 CD38 KCNMB1 ZBTB32 TUBA1B KIF11 PLCL1 CD5 RBMS3 DUSP6 LPAR6 C1S LAPTM5 IL2RA SCARB2 F3 NEK2 DPYD OSM JCHAIN VAT1 TM4SF1 CXCR6 H1-4 ARHGEF10L LYZ LDLR EBF1 TNFSF13 OSCAR CR1L TIMD4 MARCHF1 NPL FCGRT ENPP2 CD96 CFD RAC3 EHD2 GSDMC FLNB CST7 HMMR HPSE ITGB2 ANXA6 ARRB1 ZNF521 AGAP1 MPEG1 ANXA1 ZFP36 RAB20 UHRF1 OLFML3 FCGR3A CTSL CDH1 SNX22 FNIP2 LAMB2 LTBP1 RAPGEF5 LOXL2 SPI1 PMP22 EPB41L2 HSPH1 SHTN1 NPM3 RGS2 TIMP3 PDK4 BACE2 ID2 MS4A1 DKK3 TNFSF9 JAML PLA2G4C CDCA3 SCARB1 LAMB1 CCN1 TNFAIP3 LAP3 HSPA6 LPCAT2 LST1 CPVL TLR2 CTLA4 MYO1B RASD1 AEBP1 GZMH CST3 DRAM1 ADAMDEC1 TK1 CDK1 SLC7A7 SDS FOS PLXDC2 MGLL ELL2 ZBTB16 CYP26A1 CLEC4D MMP12 GBP1 CLEC4M PLXND1 CSF1 MARCKSL1 PLCB2 TTYH3 VCAN KCNMA1 SERPINF1 NDC80 ZNF385A APOBEC3A RIPOR3 CLEC4E IFIT3 PLA1A UGCG CDKN2C PIM1 CD274 PKDCC NR4A1 SPARC ID1 TJP1 DENND3 CHST15 SELL CD93 SEC31B TIE1 HSP90AA1 PTP4A3 RGCC H4C11 APOL3 TREM1 CCDC80 P2RY2 ADAMTS2 IQGAP2 SOX4 RNASE1 TUBB GRINA KEL MS4A7 CYP27A1 FASN CEBPB CEP55 HMOX1 THBD CAVIN1 ACSL1 IGFBP3 C1QA HSD11B1 IL13RA1 VAMP8 MAF MNDA ECSCR VWA1 AFAP1L2 TXNIP ALOX5 NLGN2 AQP9 POU2AF3 IGSF6 NIBAN3 FGD2 HERPUD1 COL3A1 AIM2 SPAG5 LHX2 SCO2 TNFAIP6 TBC1D8 CLEC14A CLEC10A PHLDA1 EHD4 BLK SIGLEC10 LITAF FAT1 CD68 BCL3 ACTA2 TNFAIP2 MGAM2 CLEC7A FCER1G CTSA KIF23 FMNL2 A2M FTH1 SH3PXD2B CTSD KIT MMP9 ENAH SELENOP FZD4 P2RY6 RILPL2 LIMS2 SLC8A1 CLEC6A BTG2 ABI3BP ADM CALD1 MCOLN1 AURKB KYNU SEL1L3 LRRC10B AIF1 SIRPA SIGLEC8 GADD45B LIMA1 TRPM2 ADGRG1 OBSCN RAMP3 TNFRSF4 PIK3C2B UNC93B1 CSF1R RAB42 NID2 HIC1 NCEH1 EAF2 EPAS1 KCNJ2 CISH DLL1 HSPG2 PLK1 WHRN SLC46A1 ASPH PRSS23 GPAT3 PRCP CD80 SOD3 IGFBP7 RRM2 NPTX1 LRP1 ELN CXCL10 KPNA2 ESAM SERPING1 SERPINA1 KLRK1 SOD2 FCRL1 GM2A SULT1C2 TPST1 DSE CLNK IL10RA MAL F13A1 LGALS9 CPNE5 P2RX7 FCRL2 MMP19 GIMAP6 CD248 LTB ICOS RNF19B EPHB4 DOCK5 IRX3 GIMAP5 PDGFB RBPMS ARRDC4 DDX21 ACP2 VSIG4 COL6A3 TCF7 PTGS2 ITGA9 FUCA1 MX1 GTSE1 DPT GNS CFP GZMK P2RY14 CD40 FMN1 APOC1 CPE THBS1 C3 CP NRN1 CLEC5A BMP2K HHEX KANK3 ITM2B HSPD1 GSAP GJA1 PTPRB SCD SPP1 NNMT CITED2 NABP1 GSN LSP1 TFPI MAST4 TYMP IGFBP5 TNFRSF18 NINJ1 SLCO2A1 CLU GPNMB TREM2 TNS3 CTSH COL4A2 SDC3 PDE3B CIMAP1B PDLIM7 SIGLEC14 TFEC CCL8 DHRS3 TNFRSF21 MEIS1 CSF2RA DOCK9 TUBB4B CD84 SEMA6B G0S2 IFI44L FOSB IGFBP4 PADI2 COL1A1 MMP13 ACP5 LRRK2 CD300LF PPFIBP1 SETBP1 MT2A NAGK SELENOM MYLK NUF2 COL5A3 SHCBP1 FKBP10 LTF FSTL1 MS4A14 LYN DENND2B SNED1 C1QC LIFR TUBA4A HAPLN3 ACE FAM107B NCOA7 SCPEP1 EFEMP1 S100A6 STAB1 COL4A1 IL32 ACVRL1 TNFRSF9 FZD1 CCL21 CASQ1 PEG10 SLC31A2 MEOX1 UPP1 MRC1 SAMHD1 FCGR2A OLR1 THY1 GAA SOCS3 BCL2A1 IL2RB ALDH1A1 PLEKHG3 PHLDB2 EBI3 ERC2 TMT1A LILRB2 MAPK11 TPM2 NAMPT PTPRF CCNB2 DDIT4 HAVCR2 NR1H3 TLR6 KLHL6 SMARCD3 BCL11A EOMES TCN2 ATP6V1B2 BCAR1 OLFML2B FNDC3B RUFY4 MADD HIVEP3 TRPM4 C11orf96 PCOLCE RAP2B CHIT1 PTGIR C5AR1 LAG3 CD22 APOC2 DOK3 HSPA1A CEMIP2 TMEM63C AKAP12 UCP2 TANC1 ASGR2 SQSTM1 MXD3 SYT7 TNFRSF12A PLPP1 SAT1 CCR1 NKD2 IGFL2 GLRX GPR183 RRBP1 LRRC25 CSF3R ADAMTS9 LILRB5 GPC1 KCTD12 SLC38A6 RNF130 IL1RN DOCK4 ICAM1 TNC KIF14 CDC42EP1 STS PLEK IRAG1 APOBR SPOCK2 FAM237B ALOX5AP NPC1 STOM RIPOR1 IL31RA DYSF HJURP RHOF PLAUR VAMP5 NFIB SLC22A3 LGALS3BP ITGA5 CTSZ DUSP2 CPM CRIP2 RUNX2 CD33 PLEKHG5 COL16A1 SIGLEC1 C2 CXCL16 LAMA5 CD34 COL6A2 BASP1 GBP2 SLC40A1 TAGAP PLTP TSPAN13 CD109 PLOD2 OSMR LHFPL6 AHR TSHZ2 AXL PSAP ITGA1 RCN3 MGAT1 PLAAT4 TNS1 NCF2 SLC16A10 MZB1 THEMIS2 GZMA LAIR1 EGFR SLAMF8 CDC20 PEAR1 CTSC RASGRP2 CDC42EP2 PHLDB1 DPYSL3 FBN1 TENT5C SVEP1 TMEM176B FGL2 MARCKS SNAI2 DUSP1 COL5A2 ATF3 SPHK1 CXCL13 FBLN1 TC2N PLA2G2D RTN1 PIK3AP1 COL27A1 LAMC1 KMO MS4A4A ITGAX ASAH1 CTSB C1QTNF1 PDGFA DAPK1 PLAU FOSL2 H4C3 SPRY4 ALDH2 GRN PDGFRA PIK3R3 LILRA1 TCL1A DHCR24 CD163L1 NCF4 PSTPIP2 NELL2 IKZF3 NOP16 PTPRS SLC26A11 ISLR IFI44 GASK1B NR5A2 ADAM33 ATP6AP1 CYP1B1 INCENP IFIT2 SLC39A8 ANPEP GBP4 LTBR PALM2AKAP2 HSPA1B ASF1B SOAT1 H2BC9 GIMAP7 TGFB3 CD44 TNXB FPR3 CD19 TROAP HK3 CORO1C SERPINH1 CD79B MCTP1 LAT2 SERPINE1 UBD PRXL2A IFIH1 TMEM204 PLVAP GZMB VEGFC NFKBIZ RNF144A TOP2A FAM43A DAPP1 SLAMF6 MAFB POU2AF1 TMEM100 C1orf162 FCAR SLC43A2 VASH1 FPR1 ADAP2 CXCL11 CD7 GAS6 CNN3 IL18BP CD72 IRF4 ZEB2 HSPA2 S1PR3 SLCO2B1 LGMN EGR2 SYNGR2 TPX2 TLR4 ANKRD18A CCR4 FCRL5 ANXA2 MT1G P2RY13 WARS1 PLAC8 PLEKHG1 SSR4 SLAMF7 S100A12 PLBD2 PRRX1 ANO9 CCL2 APOL1 PECAM1 QKI COL6A1 SDC4 MFSD1 BARX1 CD163 COL12A1 DEPP1 NHERF2 CTSW PLOD3 S100A4 FRMD4A EXT1 CDKN1A HOXD4 SIT1 FUT7 PRDX2 H1-2 SAMSN1 EGFL7 TLR10 IL33 TCIRG1 CLEC12A CKB DNM1 CD5L GPR171 NFATC1 IDO1 PRC1 GADD45G PLD3 LILRB1 SLC37A2 SECTM1 IFI27 MT1H TYROBP PDGFRB PLXNB2 H1-5 GBP5 CTSS ATP2A3 CD3E CCNB1 KLRD1 ATP6V1C2 ABCC3 RSAD2 SNTB1 SRC HRH2 CHI3L1 AOAH DNASE2 TLR7 ABCG1 GPX3 NUSAP1 NFAM1 NECTIN2 CALHM6 HSP90AB1 CXCL2 HS3ST3B1 MKI67 CDCP1 RASSF2 PILRA GNAQ MYL6B CRIM1 HCK CD300A PDGFC HCLS1 ACKR1 FAM20C SLC2A5 LIPA CXCL9 CYBB COL1A2 RALGPS2 IBSP VWF ABCC5 IFNG NEURL2 CCN2 MXRA8 CIITA PLPP3 SNX10 CLDN5 MGP SLC15A2 FAAH2 MYBL2 SMAD3 FOLR2 CCR7 IFI30 LILRA5 CD4 CXCL8 CDCA8 GEM GLUL TNFSF14 SIGLEC9 CCL13 PTGDS CFB FADS2 LTA4H RXRA LMOD1 PAPLN MMRN1 FBLN5 SAMD3 ID3 NCKAP1L NOTCH3 APOD CD300E ENTPD1 ACKR3 NR2F2 CSF2RB FBLN2 NPDC1 MMP2 CCND2 TSPO PPT1 TNFRSF13C C1QB SLC9B2 ADAMTS13 C7 MYO1G CRIP1 MYL9 RNF144B FBP1 PLXDC1 GGT5 CXCL3 PRF1 C3AR1 TNFSF10 CEBPD KIF2C KLF6 GLIPR2 DAB2 SPRED1 LGALS2 PTPRG CD8A CYBA ST8SIA1 SEMA7A KLHDC8B GNG2 SLC29A3 NDRG2 COL18A1 ADAMTS1 DLGAP5 CD63 LOXL1 PDPN PALLD C1orf54 GCA EMILIN1 MCAM NID1 S100A9 WDFY4 FRMD6 RGL1 CRTAC1 HS3ST2 METRNL GIMAP8 BLVRB SLC1A3 FTL SYNE1 FCMR TGFBI IL1B IDH1 CCL3 RASSF4 LILRB4 GAS1 DMXL2 MAP4K4 NEK6 EPB41L3 SEMA3F HECW2 FGFR1 NUPR1 IRF7 SLC7A5 HTRA4 TMEM176A NBL1 ANKRD22 FBXO32 BUB1 CCDC102B TMEM140 CMKLR1 PTAFR PRKAR2B CCSER1 NME1 ST6GAL1 UBE2C CXCL1 SYK RNASE6 MARCO SGK1 KIAA1217 CRTAM CTHRC1 MERTK ABCA1 SCIMP ATF5 CYBRD1 ALOX15B CXCL12 PLXNA1 PGD CDT1 PKIG PRKG1 RIN2 PTPN12 TNFRSF25 CR1 NINL BANK1 HSD17B4 ST3GAL5 KLHDC7B PREX2 PDCD1LG2 CD79A GNG4 CALCRL ADAM15 ICAM2 BATF2 CD9 CCL19 DCN FAM20A FXYD2 IL17REL ABI3 CADM1 MSR1 RBM47 S1PR1 MYC C1R CEBPA CREG1 SLC15A3 ST14 CAV1 GNLY CCL18 DHCR7 LHFPL2 ADA2 TSPAN4 CD14 ARHGAP18 SORBS3 SPON2 HVCN1 PAX5 WNT10A PLXNC1 SH3TC1 CTNND1 TNS2 TGFBR2 BTG1 NMUR1 CHI3L2 BRI3 ODC1 LAMA4 GPR68 FLT4 S100A8 EPHX1 RGS1 CD24 SERPINB6 SLC12A7 TMEM37 H1-3 DUSP4 TXNDC5 GOLM1 CCNF MS4A6A FGR FPR2 ADGRL2 DOK2 PXDN IL23A SPARCL1 CD209 TPM1 SCARF1 CSTA NFATC4 H2AC8 IL4I1 LOX PLA2G7 P2RY10 TINAGL1 ARHGAP22 LMO2 CEACAM1 ITGAM IL18 ME1 ADGRE2 KCNN3 KCNJ10 TIMP2 BGN CLMP SOX18 LRRC2 EGR3 COCH S100A16 NRP1 KIAA1755 NLRP3 DOCK6 AQP1 SUCNR1 NFKBIA CENPF

Column: 41467_2024_52826_MOESM4_ESM.xlsx-S3-Unnamed_28
Genes (978): NDRG2 S1PR1 PIK3AP1 DOK2 METRNL COCH MMP9 CD5 FGR PPFIBP1 SELENOP FCGRT JAML C1orf162 ELN CRISPLD2 PLAAT4 FZD4 PAX5 CKAP4 TFPI SELPLG SDC3 ALDH1A1 DENND2B LMNA EPHX1 TPM2 NUPR1 SLC11A1 LILRB1 ELL2 S100A4 GRB10 GAS1 COL3A1 HTRA1 LGALS1 LGMN IL18BP PRKG1 ANKRD22 SIGLEC9 HPSE GOLM1 CPE UACA SIGLEC14 CD163 FGL2 MAST4 KMO TMEM204 MGP DRAM1 A2M KLRK1 SLAMF8 FCMR LPAR1 DAPK1 CXCL10 CNN3 MDFIC FXYD6 EMILIN1 TNFAIP3 SLC31A2 PLAU COL18A1 RHOB SYT7 VEGFA MEOX1 SERPINH1 TCIM TNFRSF6B DIRAS3 ITGB3 GCA LST1 DOCK4 ALPK2 RGL1 PHLDB1 FPR2 CYBA IL2RB DAAM2 SELL FASN SPP1 LUM GLIPR2 PAPLN ESAM BLNK CTSW GLRX TNS2 PLEKHG5 SLC40A1 TUBA1B PLA2G4C SERPING1 SLC7A7 STING1 IKZF3 PFKFB3 ITGB2 MARCHF1 PLOD2 RRBP1 GPR132 CD274 THBS1 ARHGEF17 MCOLN2 POU2AF1 SOD2 SLC43A2 ATF5 LTBP2 C1QC POSTN TC2N ZFP36 AHR IGSF6 KANK3 APOE FGFR1 TGFBI ST6GAL1 C7 C1S PTGIR CXCL2 LAMB2 CXCL11 RAC3 PRF1 IL32 TINAGL1 GAS6 CDKN1A SMAD3 S100A16 TIMD4 CCR7 S100A8 BLK LTB DSE IL7R LYZ ITGAM IRF7 KIAA1755 PLD3 CXCR5 SAMD3 MFSD1 GGT5 IL3RA MMP2 CCDC102B RAP2B LRRC25 PALM2AKAP2 VEGFC SPOCK2 SLC26A11 CHST15 PDGFRA NOTCH3 KCNN3 SLC8A1 IFI44L TCIRG1 IDO1 STRIP2 SETBP1 TNS3 GZMA DUSP4 ADGRG1 EXOC3L4 BGN CCL2 ANXA6 DUSP2 VCAM1 WDFY4 C1QTNF1 HS3ST3B1 ODC1 LAPTM5 MSR1 CD3E OTOG HOXB8 MAP1LC3A NELL2 TK1 ABI3 SLAMF7 UHRF1 MMP28 DNM1 LIMS2 COL16A1 HSPD1 LAIR1 SDC4 H1-5 PMP22 ACP5 CPVL SULF2 TMT1A ISLR COL6A3 SCD MFAP4 RALGPS2 GIMAP4 SAMHD1 RIPOR1 MGAT1 MRC1 DUSP6 MFGE8 PDPN PLCB2 VGLL3 CCR6 TIMP3 AIF1 ZBTB16 VIM KLF6 JUN PDGFB CD8A NOP16 PLVAP CD22 FARP1 UNC93B1 NFATC1 SECTM1 CYP7B1 PSTPIP2 HHEX CYP27A1 PLXNC1 IL33 MPEG1 LAT2 OAF CSF2RB TXNDC5 HSP90AA1 HSPE1 TNFRSF21 TCF7 SLAMF6 ORAI2 SLC15A2 LY75 SFRP2 SCPEP1 INSIG1 CBFA2T3 PEAR1 DAPP1 SIRPA TMEM176B ZEB2 CORO1C DPYSL3 ADAM12 TXNIP RNASE6 ARHGEF10L JUP RCN3 NFKBIZ SLCO2A1 ACKR1 ST3GAL5 SOD3 IL10 CTLA4 CFB DHRS3 CD84 THBD TPST1 TMEM100 HJURP MZB1 ABI3BP CDH5 PDCD1LG2 SNX22 MARCKSL1 TYROBP AIM2 MYO1B IER5L CCL21 SLC15A3 COL5A1 SHC1 GBP1 LILRB2 PLA2G2D ALOX15B ACVRL1 CALHM6 SYNE1 BMPR2 SMARCD3 SGPP2 ASF1B IGFBP5 CP GRN TLR4 IL10RA H1-0 DYSF CCDC80 VWF DDIT4 IFITM3 CEBPB KCNMA1 CD40 SLCO2B1 PLA2G7 VCL SCO2 TBC1D8 APOL1 ADAMTSL4 TAGLN PLA1A BANK1 BTG2 NRARP DHCR7 EIF4E3 THBS2 RASSF2 LTBR TENT5C EPB41L3 ID2 CEP55 HIC1 ACP2 IFNG PIM1 RILPL2 TGM2 NME1 ARRB1 EGR1 ARHGDIB NR2F2 MT2A SPARCL1 SPARC CD96 GNG4 PSAP MYL9 CREG1 FKBP10 VAMP5 ADTRP THY1 CLEC12A LGALS3 FCRL5 IER3 PREX2 RASSF4 CFH PLEK MKI67 CDK1 IL1R1 TYMP CCL5 CTSL TUBB6 LMO2 CENPE TPM1 BATF2 SNTB1 SFRP4 MYO1G DST SEL1L3 HCLS1 LIPA ADAM28 EMILIN2 CCSER1 PLPP3 MYC EGLN3 CCND2 CXCL16 THEMIS2 KIAA0040 LITAF CTNND1 VCAN ENPP2 KALRN TNFRSF25 HSPH1 C1QA CYP26A1 ITGAX IFI27 EMP1 ZNF521 GBP2 CTSH NBL1 GIMAP8 KLF2 RAB20 COXFA4L3 CD72 SERPINA1 TAMALIN CYFIP1 TNC COL1A1 PILRA P2RY6 EBF1 SNED1 ADAP2 C3 PRRX1 FTL ACE IFI44 TCN2 ALDH2 PEG10 ITGA9 CLEC7A EOMES ARHGAP9 IQGAP2 IL1R2 FOS NPDC1 CCL18 CSF1R NHERF2 PKIG GPAT3 NUAK1 SERPINF1 BMP2K APOL3 IL23A PTPRG ENO1 CIMAP1B CTSD HOXD4 ITGA7 TNFSF9 CD209 ANO9 PLTP RNF144A SPHK1 TSHZ2 FAM20A CDT1 MS4A7 MARCO PIM2 HERPUD1 RBMS3 DCHS1 GSAP CTSC NRP1 PLXNB2 MCTP1 HSPA2 SIGLEC10 PODN C3AR1 KLF4 BCL6 CD300LF EGFL7 TPX2 SNAI2 FOSB BCL11A NEURL2 RBPMS NPM3 MARCKS P2RY13 PHLDA1 CLMP CD79A VAMP8 DCN PDGFA SERPINB6 UCP2 ITGA6 CEBPD CD34 ADAM15 NNMT WARS1 SPRED1 TANC1 POU2AF3 FBLN1 SCARB1 PRXL2A ACSL1 PDE3B DPT ZBTB32 LBH NR4A2 CLEC14A DEPP1 MCAM CALD1 ST8SIA1 HAVCR2 ATP6V1C2 ANPEP COL27A1 GASK1B CSF1 ZC3H12D APOBEC3A GIMAP7 NES LHFPL2 RASGRP2 COL14A1 CD9 CYBB JAG1 CLEC10A S100A6 NR4A3 CPM TNFSF13 SH3TC1 CXCL12 JCHAIN CCL19 EGR3 SQSTM1 MMP19 ATP6V1B2 SIGLEC1 MCOLN1 TGFBR2 ID3 COL4A1 NFKBID TNFSF14 GNAQ NID2 CIITA OLFML3 ENTPD1 NFAM1 DUSP1 IFI30 MYLK MS4A6A CDC42EP1 ITGAV CXCL9 NID1 NFIB LRRK2 TMEM140 BCL3 FAM237B RGS1 HSPG2 ENAH FPR1 MADD GRIK3 FXYD2 FBN1 GBP5 FMNL2 ADAM8 GZMH CCR5 GPR183 IL4I1 APOD UPP1 DHCR24 CRTAC1 PCOLCE RNF144B MAP4K4 VSIG4 C2 CISH P2RX7 GLI3 GIMAP6 DOCK1 ADGRL4 ADGRL2 CALCRL CYTIP CXCL13 BTG1 ABCC3 MMRN1 LAMC1 KCTD12 HTRA4 RAI14 NOG SYK TNS1 ECSCR TLR2 COL5A3 HECW2 ROBO1 COL12A1 TFEC CRIP1 EMP3 COL1A2 FCRL1 CHI3L2 DAB2 MYBL2 LXN GZMK PLXNA2 PARVG CDH1 AQP1 PLOD3 VASH1 RNASE1 ANXA2 LILRB4 ENG CFD CD248 IRAG1 DENND3 NOTUM FLNB TRPM2 CD300A TJP1 PLXDC2 NIBAN2 TCF4 EGR2 RIN2 CTSB FNDC3B STAB1 F13A1 MYL6B TNFRSF13C CD79B OSMR FN1 NPTX1 TAGAP PLEKHG3 SCARB2 ABCC5 GJA1 KLRD1 CTSK PALLD TMEM63C FGF7 PCSK1 PKDCC NECTIN2 FCRL2 GNS GPR171 GPNMB PDGFRB CD24 GBP4 LHFPL6 FBXO32 NCKAP1L CD93 RAB13 NR4A1 TNFAIP2 LSP1 LGALS3BP CCDC50 LIFR ADAMTS13 FERMT2 NFATC4 P2RY10 ADM ACTA2 CSF2RA SLC38A6 SLC17A9 XBP1 GADD45B NEK6 GEM ASPH NAV1 TNFSF10 KCNE4 DOK3 S100A9 BARX1 CTSZ ADAM33 SLC7A5 FAT1 CRTAM RELL1 H4C3 SLC1A3 TGFB1I1 BLVRB CSF3R E2F1 RGS16 CST3 ICAM1 FLT4 KCNJ10 GPX3 TIMP1 FSTL1 SYNPO RAPGEF5 LAMA4 LAMA5 TLR10 LDLR PTAFR PLAUR CD14 MMP14 TLR6 EPHA2 NR1H3 RXRA IBSP CDH11 TMEM176A MTSS1 PTP4A3 MAFB HAPLN3 PTPRB ASAH1 CLU UBD ADAMTS9 ENC1 ADA2 HMOX1 GSN AGAP1 TUBA4A MEGF6 OLFML2B MMP13 MXD3 SLA2 PTGDS ABCA1 MICALL2 KLHL6 IFIH1 COL6A1 EPAS1 PHLDB2 ACHE CCR4 IGFBP3 NPC2 ERC2 SH3PXD2B ADAMTS1 HK3 SPI1 EEF1A2 FCGR3A LILRB5 SIT1 GLUL CEMIP2 RENBP DPYD NAGK FOLR2 LGALS9 GNLY SVEP1 CD63 EPB41L2 TNXB TCL1A MSC MERTK IL18 CAPG ADGRB1 LAP3 SEMA7A ICAM2 RNF130 CTSS LPCAT2 SCARF1 ARHGAP18 IGFL2 KCNJ2 P2RY14 CMKLR1 AEBP1 CYP1B1 ITGA1 LOXL1 RBP5 ADAMDEC1 AOAH FBLN2 CPNE7 FBLN5 MS4A4A ME1 FPR3 C1QB PGAM1 FMN1 GM2A ALOX5 CD80 FCER1G ITGA5 CD38 LPAR6 LHX2 TRPM4 NR2F1 EXT1 PXDN MNDA SHE NABP1 NPL GAA SPRY1 EHD2 DKK3 AXL SCIMP F3 WNT10A RIPOR3 LTBP1 FUCA1 PLXDC1 STOM TSPAN4 RASD1 NRP2 CD68 IL13RA1 TUSC3 FGD2 FTH1 ITM2B SOCS3 LAMB1 ANKRD18A EBI3 GIMAP1 COL5A2 SAT1 RAMP3 EFEMP1 CXCR6 LAG3 CCL8 SLC12A7 CNOT12 SVIL NIBAN3 DMXL2 SGK1 TIMP2 LRRC10B HSP90AB1 ACTN1 MXRA8 COL6A2 CHI3L1 CCN1 C1R PECAM1 SAMSN1 LRP1 KYNU MGLL IGFBP7 CADM1 NCF2 PHACTR1 NIBAN1 NCF4 FNIP2 CR1 DDX21 QKI LMOD1 FILIP1L ADAMTS2 ATP2A3 GIMAP5 TNFRSF9 COL4A2 CCN2 PTPN12 FZD1 HCK FUT7 PARVA ADCY4 TMEM255B MS4A1 SNX10 CD19 KIT EGFR SLC22A3 EAF2

Column: 41467_2024_52826_MOESM4_ESM.xlsx-S3-Unnamed_35
Genes (444): KCTD12 LPL AXL SECTM1 CD3E IL2RA ACSL1 LIMS2 PRCP NECTIN2 IL4I1 RNF130 MS4A4A SCO2 IGFBP7 NPC2 LAIR1 RGL1 RAB20 FRMD4A ANXA2 CYBA IBSP TMEM37 HSPG2 FMN1 LYZ FPR1 LGALS1 ALOX15B SERPINA1 RAP2B PLEK FCGR3A TINAGL1 CD300LF IL1R2 SAMSN1 KCNJ10 COL16A1 CLEC14A SMAD3 PDLIM7 CREG1 MICALL2 SEL1L3 MAF MARCO NPL LHFPL2 PGAM1 ENG CHI3L1 ASAH1 CFP MRC1 PLD3 SOAT1 GIMAP8 CD38 C1QB MFSD1 GRN CD68 TXNIP NFIB IFITM3 PPFIBP1 APOL1 PTGDS TAGAP TMEM176A KIF23 UNC93B1 PAPLN FLT1 APOC2 CD5L SLC46A1 PGD TNFRSF13C CYP1B1 LGALS3 CXCL16 MT2A DYSF FCGRT CCR1 FBLN1 EPHX1 MMRN1 KCNMA1 CD22 DAB2 NPC1 FBP1 TENT5C ACKR1 MPEG1 F13A1 LAP3 ATP6AP1 ALDH2 CEBPA S100A6 GLIPR2 MMP9 PLAAT4 ACTA2 BLK CEBPB RIN2 CSF1R HCLS1 ATP6V1B2 GZMA BRI3 PTP4A3 ITM2C OLFML2B SLAMF8 IFI44 COLEC12 CHIT1 GPX3 HECW2 CXCL12 APOE SCPEP1 TNS2 C1R TNFRSF25 NAGK TPM1 LAMB2 PPT1 CES1 CD4 MAST4 PMP22 RNASE6 TK1 TTYH3 UBD FCRL1 C5AR1 VSIG4 CALHM6 LGMN IL7R LYN CTSS TNFSF13 AURKB HAMP CORO1C CLEC4E MGAT1 TMEM176B LIFR NR1H3 IFI27 SPARCL1 BCL11A LILRB2 VAMP5 GZMK CTSL TIMD4 NFKBID NINJ1 ARHGDIB G0S2 RAB42 NBL1 CTSC WHRN CCL18 SETBP1 PRXL2A NCF2 RBP4 CCN2 PLA2G2D SLCO2B1 CYFIP1 LUM LMNA DOK2 CD79A FNIP2 SYNGR2 GLUL CCL8 ACP2 CTSD ATP6V1C2 LGALS3BP CIITA UCP2 NID1 FBN1 ABCA1 H1-5 FCER1G MNDA NR4A2 TAGLN CD14 CFD PIK3AP1 S100A8 MMP12 LAG3 CYP27A1 PRKAR2B EPB41L3 FCGR2A CAV1 SERPING1 C1S BCL2A1 LST1 PLAUR EXOC3L4 FUCA1 CDKN1A CADM1 TCN2 HYAL2 APOC1 RNF144B PHLDA1 WDFY4 HAPLN3 ACTN1 TNXB ATP2A3 TLR4 CXCL10 HMOX1 CYB5A CTSZ IGSF6 BLVRB SIGLEC10 VWF CLDN5 PLTP SAT1 RALGPS2 IGFBP2 MAFB VAMP8 LILRB4 TNFAIP2 THBS1 TC2N EMILIN2 RNASE1 NCEH1 EPB41L2 C3AR1 PLA1A SLC31A2 ADTRP LILRB5 DCN TYROBP CCL13 GRINA A2M TGFBI PSAP PLA2G7 SLC1A3 S100A10 HS3ST3B1 GNS DOCK9 RBM47 CYBB PLBD2 DNASE2 TREM2 ADAMTS13 SLC40A1 TUBA1B SIRPA KLF6 C3 ERC2 LAMA5 RENBP LAMB1 PLXND1 SIGLEC14 GLRX SH3TC1 CD19 FOLR2 PLVAP CPVL IQGAP2 ARHGAP9 NIBAN3 CD63 OSMR SOD2 ADAMDEC1 MARCKS CAPG LIPA SCARB2 PAX5 SHC1 ELN TSPAN3 VIM HSP90AA1 PRF1 ANXA1 FSTL1 ACP5 CTLA4 LITAF AIF1 VASH1 CCL21 FTH1 ITM2B CXCL9 HSD17B4 ALDH1A1 SLC39A8 ADAM28 ABCG1 DUSP2 SNX10 RBMS3 ENPP2 CTSK PILRA C2 SIT1 IFIT3 SOX18 SLC15A3 CCL4 TSPAN10 CST3 SELENOP SLAMF7 CMKLR1 LRP1 TIMP2 CTSH NFAM1 ANKRD18A HJURP GM2A C1QA ANKRD22 CD163 MEGF6 S100A9 LRRC25 MSR1 HAVCR2 MS4A1 SPI1 IFI30 SYK ZBTB16 SLCO2A1 IDH1 LAPTM5 NPDC1 CTSA EPHB4 NUPR1 DOCK1 NABP1 CLEC10A TSPAN4 PTAFR ATF5 TSPO ITGB2 ZNF385A KLRK1 FTL GSN HS3ST2 MZB1 NR2F2 CETP SUCNR1 CPM C1QC STOM ICAM1 WARS1 GAA CD84 FABP3 DRAM1 SCD TNFRSF18 GPNMB SQSTM1 SGK1 LTBR IL18 FABP4 CSF2RB CD40 CSTA VAT1 ATOX1 SDC4 RASSF4 TNFRSF21 TMT1A CR1 MGLL IL18BP COL27A1 PLXNC1 ACE MS4A6A SDC3 ME1 CTSB MMP14 COL6A3 IL13RA1 COL6A2 FPR3 CD300A FASN LTB SLC7A7 ADA2

Column: 41467_2024_52826_MOESM4_ESM.xlsx-S3-Unnamed_42
Genes (1193): FXYD6 CPM GLI3 E2F1 CTHRC1 CDCP1 ASPH CYTIP PDE3B GXYLT2 CNOT12 PAX5 FGR TFEC TMTC1 NELL2 RRBP1 TUBA1B CIMAP1B SLAMF6 SRPX TENT5C GADD45G SH3PXD2B GRN FCRL1 PARVA HSD17B4 CSF3R HSPD1 DOK3 GSN PODN SERPINE2 IL17REL SOX4 PTGIR CFI CA12 MKI67 SCARA5 UNC5B DAB2 TAGAP TC2N CPVL DMXL2 ARHGEF10L SCIMP VGLL3 PRSS23 FBLIM1 HMCN1 DHRS3 H4C11 CENPE RGS16 NUF2 TMEM158 WHRN INMT H1-5 SECTM1 PTPRG PCOLCE2 RRM2 COL5A1 ST6GAL1 RHOB FAM237B CPNE5 CCDC80 VCAN DPYSL3 CSRP1 COL3A1 NFKBID IL10 STING1 LAMA5 SLC31A2 ZFP36 PMEPA1 THBS1 SLC15A3 DIO2 HCK ISLR GNG2 ANKRD29 ATOX1 UBD EMILIN1 P2RX7 ADAM12 LGALS3BP SVEP1 KIF11 MX1 NECTIN2 ENG CDC20 MPEG1 ADAM28 TAGLN CD274 TUSC3 GPR183 PSAP SPRY1 WNT10A DYSF APCDD1 BRI3 PLA2G7 BARX1 SPOCK2 NT5E GPR132 H1-3 SMPD3 NID2 MMP11 CD300A ENTPD1 PLXNB2 NFIB ITGA1 HES4 SIGLEC14 PLK1 CCN1 COL5A3 ZNF503 ITGB2 PCSK5 ERC2 MYBL2 SRC MOCS1 KIRREL1 RIPOR1 SLC7A7 ADAMTSL4 IFITM5 COMP NBL1 IL13RA1 DHCR7 BLK TCF7 COL27A1 CCN2 EPHA2 DAAM2 ARHGAP23 FBLN5 MADD CMKLR1 ADTRP LST1 FGF2 OLFML3 PLXNC1 SPI1 COL10A1 SDC1 ZBTB32 AEBP1 ADAMTS4 AOAH UACA TMEM176A H1-4 CXCL12 SAT1 ADAP2 ALOX5 NUAK1 NDFIP2 SIGLEC9 NPC2 ACHE POU2AF1 GIMAP4 SH3PXD2A CYP26B1 KIT RILPL2 ACTA2 NR4A1 SPON1 HMCN2 PRKG1 PLPP4 CHI3L2 ECM1 ADRA2A INSIG1 PLCB2 ITGBL1 HSP90AA1 SHCBP1 CEBPD GAS6 CP PARVG GZMB CCL18 SLC39A8 C3AR1 SAMSN1 HSPA6 CTSB CD4 DLGAP5 MS4A6A GAS1 TNFRSF12A PECAM1 GLIS3 SMAD6 HTRA3 EMID1 JCAD RASGRP2 HES1 CDC42EP2 PI15 BMP8A CCL2 TNFRSF13C HEYL VAMP8 DPT CD3E LILRB1 RASSF4 FBXO32 SDC2 FOS TIMD4 TRIM17 C1QC TRPM4 IL1RN NTRK3 TNFAIP2 ITM2B ERRFI1 AXL SOCS3 THY1 HIVEP3 ADAMTSL1 CDK1 MICALL2 SFRP4 CYBA SPP1 SAMD3 SLC15A2 SLC22A3 TMEM119 SCO2 ORAI2 PLAU MFAP2 QKI C3 TCN2 TYROBP LMNA GPR171 CRIP1 FBLN2 SNX10 EPHA3 APOE NOP16 FUT7 CD79A LYN PHLDB1 UNC93B1 IL2RB RASL12 PLPP3 DTX4 SIRPA ABI3BP VCAM1 ADAM33 KCNMA1 FZD4 GATA6 IL33 GRIP2 DST LXN C7 KIF2C MFAP5 LDB2 AGAP1 VSIG4 SCD PTPRD ANKRD22 EPB41L2 NR2F1 UHRF1 CCL4L2 MXRA8 PKIG KCNJ8 TENM3 HMMR ASPN CST7 FCRL5 KCNE4 PLXNA4 LITAF DCN S100A13 WIF1 AIM2 FILIP1L MYO1G PLXDC2 CAVIN1 SNAI2 PTGS2 LUM GREM1 TPM2 TNS1 SEPTIN4 OSMR CTLA4 PGF NR1H3 PDE3A GPC3 PXDN IL10RA THBS2 ZBTB46 CNN1 ACE MEDAG TNFRSF11B MARCKS MEGF6 PDGFC C1QTNF1 TIMP2 NUSAP1 PALLD BEX3 EXOC3L4 WNT5A HVCN1 SHOX2 DPYD CCNB1 FSTL1 TTYH3 COL24A1 C1orf162 ZFP36L1 LTBR CCND2 IL1R2 HCLS1 TNF BCL6 TPM1 CD5 LAT2 PDGFRA BATF2 GFPT2 GFRA1 DAPP1 ITGA5 TSPAN4 ICOS FASN NPR1 SMAD3 SELENOP JAM2 DDAH1 CIITA CFB LGALS3 DKK3 CD248 COL4A1 CD19 MYL6B SCUBE2 CD79B TOP2A HSPE1 S100A4 IL7R RAI14 LTBP2 PEAR1 CXCL6 IL23A CDH1 LMOD1 RAB13 FGL2 PLBD2 CD84 COL6A6 SPON2 EBF1 NRP2 PLXNA2 ID4 ADGRG1 CLEC4E CRTAM CYBRD1 IGFBP5 SMARCD3 TNFRSF6B PLXDC1 CRIP2 ADGRL2 EFEMP1 ADGRB1 IGFBP6 NR4A2 MID1 ANGPTL2 CNN3 CXCL5 LILRB4 HAS2 CCDC102B DOCK1 DDX21 CCN5 FGD2 CDCA8 COL15A1 CST3 RIN2 CHN1 FCGR2A GLT8D2 WNT5B MXRA5 IGFBP7 SCARA3 A2M RARRES2 TDO2 CFD NCF4 ADAMTSL2 PHLDB2 APOL3 LMO2 NPM3 S1PR3 TSKU TXNDC5 ITGB5 CYGB OAF LRRC25 DCHS1 ID3 CD300LF DUSP2 PKDCC C1QA NLGN2 LAIR1 TSPAN11 COL7A1 FRMD6 CLU PPFIBP1 CD38 MMRN1 PRF1 LAMP3 HSPA12A SYNPO STS EHD3 CD163 IFNG PEG10 CTSS SLC7A5 CCR2 ABCG1 JAML PRC1 SIGLEC1 ATP2A3 IRF8 MRC1 CCN4 PAPLN COL1A1 CXCL14 RIPOR3 CLEC10A SCARB1 FUCA1 ITGAM COL1A2 IRX3 ZBTB16 RXRA FKBP10 COL11A1 FMO2 ZEB2 CALHM6 CHST15 BTG1 OGN CDH23 UCHL1 MYLK ANTXR1 PELO GPC1 LGALS9 PGAM1 CTSW BANK1 AURKB TCF4 NFATC1 RGS1 VWF SLAMF8 FNDC3B MEOX2 CADM1 CYP26A1 TWIST1 VEGFA ABI3 CDCA3 COL14A1 ADGRF5 ROR2 CTSK MAP1B LYZ PIK3AP1 CLEC12A GM2A SLAMF7 BGN ANKRD18A PDLIM7 RBM47 NEURL2 PCDH7 MAF TNFRSF4 DENND2B DOK2 MGP LRRC32 FHL2 EPHX1 LTA4H GIMAP1 P2RY10 LIPA C1S PHGDH KIAA1755 NCF2 FGFR1 IFI44 PAPPA EOMES IKZF3 ALPL LAMB1 MMP19 PCDH18 PDPN SMOC1 PLSCR4 POU2AF3 SH3TC1 CD40 CCR4 CTSD ANXA1 EDIL3 ALDH2 DENND2A KCNJ10 ITGAX ITGB3 LGALS2 LOXL4 MCOLN2 LILRB5 FZD7 LIMS2 CCR7 SYNPO2 HSD11B1 CDKN2B POSTN TCIRG1 MTSS1 KIF14 KIF23 NRXN2 MZB1 VCL APP HBA2 SLC8A1 COL6A3 CD8A PLA2G2A IGSF6 CKAP4 MMP9 FCER1G TANC1 ATF3 GBP1 KLRK1 GOLM1 GNG12 MMP14 PDGFRB MMP17 SOD3 SULF2 OLFML2B MFGE8 KLHL6 PLEK RSAD2 RHOF DHCR24 CXCL9 NR5A2 HJURP BOC HECW2 LOXL2 SLC2A5 CENPF TBX2 IL32 AHR HOXD4 ACP5 AKAP12 NME1 MRGPRF GZMK TNFRSF9 RND3 TMEM63C BMP4 MEGF10 FBLN1 EGFL7 MMP1 SFRP1 PLOD2 TNFSF9 FAM20C ADAMTS1 LHX2 MAMDC2 DSE VWA5A MID2 CTSC KMO UCP2 COL6A1 NPDC1 EAF2 CCND1 CCSER1 GRINA SNED1 COL12A1 FAT4 NEK6 BMP1 SEMA3C ACP2 PPT1 ADAMTS14 TNFAIP6 TNS2 MERTK GRB10 NNMT CCNA2 CCL4 KPNA2 LTB IDO1 CH25H CDKN2C MXD3 GSAP ICAM2 ITGA6 SERPING1 GPX3 CD44 SELL NAV1 PTAFR PLTP LAG3 ADGRA2 COL18A1 ELN TCEAL9 APOL1 IBSP LPAR1 ADAM8 ROBO1 COL6A2 RNF144B PALM COL8A2 STOM DENND3 MYADM INHBA CHL1 PALM2AKAP2 RBP5 SMOC2 CCNF IGFL2 LURAP1L TMT1A IFIH1 NDRG2 SULF1 NOTCH3 IFI44L MRC2 ABCA6 H2BC9 PSTPIP2 CTNND1 NCEH1 LTBP1 TYMP IFI30 BCL2A1 HSPH1 C1QB ZC3H12D LRP1 TNFSF10 BIRC3 SIGLEC10 IGFBP4 SPRY4 BMPR2 TDRP GTSE1 H1-2 CREG1 NRP1 SRPX2 TROAP BTG2 MAP1LC3A H4C3 ITGA11 ARRB1 HERPUD1 GCA PLAC8 TUBB6 FTL LBH ENPP1 SERPINH1 SYK KLF6 FAM107B SPAG5 EMP1 S100B PIK3C2B SLC7A2 EGFL6 KCNT2 LGMN FLRT2 ZNF703 HSPA1B FZD1 EGR2 H2AC8 GJA1 STRA6 FGF7 PLXND1 PLA2G2D A4GALT CRIM1 PRELP SQSTM1 SAMD4A MARCHF1 FCGR3A CD7 TUBA4A ITGA8 PTPRS HPSE CRTAC1 NDRG1 ENAH PRRX1 CD96 CADPS2 LAPTM5 MAST4 PLXNA1 ECM2 ACKR3 CD22 SNX22 FN1 MCTP1 MME RNF144A ADGRG2 ART4 SFRP2 CPXM1 CLMP PTGDS ADAMTS13 CCL19 TSPAN13 TMEM204 PLPP1 SELENOM CTSH VAMP5 ATP6AP1 TNXB TNFSF13 HSPG2 ACTN1 PIM2 TLR2 DCBLD2 LRRC10B CEACAM1 SPOCK1 CD14 ALOX5AP AFDN SPHK1 ADAMTS5 IFIT3 CYP7B1 TFPI ALPK2 OSR2 NKD2 ARHGEF17 IRF4 ZNF521 JCHAIN HAVCR2 MS4A4A APOBR SOX18 ARHGAP22 GBP5 ENO1 CD276 NCKAP1L CFH FMN1 MFAP4 SOD2 STRIP2 CAVIN3 CILP LAMC1 CCDC50 LOXL1 DUSP1 ABCC9 SPARC RCN3 CXCR6 ECSCR PCDHGA3 CD68 KALRN COL4A4 CSF1R LOX FMOD CCL21 FOSB JUN PTP4A3 PLD4 TCL1A KLF4 ARHGAP9 ADAMTS2 EPS8 TNC SORBS3 TLR10 LAMA4 PLK2 PGD CHRD ANPEP AIF1 NTRK2 F3 GPNMB RBPMS LRRK2 TGFB1I1 TRPM2 ID2 FSTL3 BCL11A GJC1 PMP22 SPEG LRRC15 LIFR GIMAP8 SVIL TIMP3 COL16A1 BMP2 OBSCN ANXA6 HSP90AB1 IRAG1 CCNB2 SIT1 FAAH2 AMOTL2 ADRA1A TIMP1 S100A6 TPX2 IGFBP3 CERCAM CLEC7A NFATC4 CCR5 SDK1 MATK HSPA1A MNDA P2RY13 IQGAP2 MMP2 EHD2 NINL SEC31B ASF1B IFITM3 GSTP1 CAPG CCL3 PTH1R NMUR1 CDH13 MYL9 ADAMTS12 BUB1 DNASE2 EGLN3 TJP1 ADA2 FLT1 THBD EGFR IGF1 GPAT3 GADD45B MFSD1 COL13A1 FAP LAMB2 CRISPLD2 TUBB4B IL4I1 LIPG GZMA KIAA1217 BLNK MYC TUBB S100A9 NDC80 MSC SELPLG PHLDA1 MYL3 ADM CYP1B1 HAPLN3 ARHGDIB ACKR1 PDLIM3 MS4A1 CXCL1 VIM SDC3 MYO1B FOLR2 DNM1 ODC1 GLUL HK3 GIMAP6 DDIT4 FARP1 CPE CDT1 TNFRSF18 GIMAP5 MARCO CRLF1 SERPINE1 CSPG4 FBN1 LDLR GASK1B HAS1 GNG4 ANXA2 TNFRSF25 CSF2RB CLEC14A APOD WDFY4 CD63 DEPP1 CYBB CDH11 CCR1 TK1 VEGFC BMP2K FNDC1 CSF2RA GBP2 FAM20A DUSP4 FOSL2 SERPINA1 NR2F2 EGFLAM DOCK4 JAG1 CLDN5 TMEM100 FST TIE1 HTRA1 CLNK ATP6V1C2 CR1 CALD1 RENBP UBE2C SERPINB9 COL4A2 C11orf96 GLRX CORO1C CEP55 RNF130 FLNB TGFB3 NFIX CEMIP IFIT1 CD72 FERMT2 TLR4 DLC1 IL1R1 IL18 FCRL2 TINAGL1 PTPRF GGT5 MEOX1 CXCL2 BCAR1 CHRDL1 AGRN MMP13 EBF3 LHFPL6 PRDM6 EGR1 SEPTIN5 APLNR GNLY NIBAN1 PI16 S100A8 PRDX2 NIBAN3 COL5A2 NIBAN2 MEIS1 SERPINA3 CLIC4 PDZD2 CDC42EP1 PLEKHG1 INCENP PLAUR ALDH1A3 RNF112 PIK3R3 HMGB2 COLEC12 FPR1 CXCL13 ANO9 SERPINF1 LILRB2 GP1BB SYNGR2 SLIT3 FSCN1 ANKH OMD CITED2 DNASE1L3 PDGFRL TGFBI S100A16 PNOC COL8A1 SEL1L3 SEMA5A SCG2 C1R GIMAP7 KCNN3 NPL FCMR LIMA1 TNFSF14 TPST1 ITGAV CSF1 ELL2 PCOLCE RBMS3
